Paper: PMC7155802
Gene lists read by software from the paper's tables and supplementary files (Rummagene). Names were converted to human gene symbols, whatever the organism studied; row order is not kept.

Column: AJA-22-162.nxml--Gene
Caption: **Supplementary Table 6**  The official full name of genes listed in the figuresKMT2DZFHX3AKAP9GLI1THSD7BAPCCDK12KDM4BMED12ZNF595PIK3CAZNF473NCOA2PDZRN3SCN11ASYNE3IKZF4SPOPTP53ARNKX3-1NRCAMPTENTFGCDKN2ANIPA2RB1OR5L1MYCTBX20KLK2KLK3CAMKK2FKBP5ABCC4STK39ZBTB10NUSAP1KIF11CDC20FOXM1TMPRSS2:ERGERGETV1ETV4FLI1CHD1SPINK1RAF1EZH2
Genes (27): KIF11, ZBTB10, CDC20, KLK3, FKBP5, FOXM1, RB1, PIK3CA, NUSAP1, KLK2, AR, EZH2, FLI1, RAF1, KMT2D, ETV1, CAMKK2, STK39, MYC, NKX3-1, GAPDH, CHD1, ABCC4, ETV4, PTEN, SPINK1, ERG

Column: AJA-22-162.nxml--Gene_abbreviation
Genes (49): ETV4, IKZF4, NRCAM, KMT2D, KLK2, THSD7B, PIK3CA, PTEN, ZFHX3, GLI1, TBX20, ABCC4, ZBTB10, FLI1, AKAP9, AR, NCOA2, PDZRN3, KIF11, KLK3, CDK12, MED12, SPINK1, SCN11A, SPOP, ETV1, NKX3-1, NUSAP1, CAMKK2, OR5L1, CDC20, FOXM1, FKBP5, KDM4B, RB1, ERG, EZH2, CHD1, APC, ZNF595, NIPA2, CDKN2A, ZNF473, MYC, TFG, TP53, SYNE3, STK39, RAF1
